Source: Rummagene, which extracts columns of genes from supplementary tables. Genes are given as human symbols even where the study used another organism, and not in the table's order.

Genes (14): BCL3 E2F1 EN2 DLX3 MSX1 FOXP2 RUNX2 TF SMAD1 SMAD2 DLX1 SOX9 HOXB3 MAFB
Column: 12920_2018_458_MOESM5_ESM.xlsx-Table_S5_-_TF-gene_validation-Table_S5_Validation_of_TF-gene_pairs_using_an_independent_gene_expression_data_set
Caption: genes were reproducible, we used an independent gene expression data set (GEO accession number: GSE77**5**)  Table S5. Validation of TF-gene pairs using an independent gene expression data set. (XLSX 18 kb)

Genes (27): GABRB3 FGFR2 WNT3A GAD1 YOD1 NOG WNT5B EYA1 JARID2 GCH1 DVL2 CHD7 FGFR1 JAG2 TANC2 SATB2 COL21A1 PDGFC FGF2 MID1 WNT5A CRISPLD2 HECTD1 TGFA DMD GREM1 SUMO1
Column: 12920_2018_458_MOESM5_ESM.xlsx-Table_S5_-_TF-gene_validation-Unnamed_1

Genes (13): SMAD1 SOX9 SMAD2 MAFB BCL3 MSX1 DLX1 HOXB3 DLX3 FOXP2 RUNX2 E2F1 EN2
Column: 12920_2018_458_MOESM4_ESM.xlsx-S4_-_regulation_relationships-Table_S4_Regulatory_relationships_among_miRNAs_TFs_and_genes_in_the_combined_network
Caption: network consisted of 8 miRNAs, 15 TFs, 26 genes and 163 edges (Additional file **4**)  Table S4. Regulatory relationships among miRNAs, TFs and genes in the combined network. (XLSX 13 kb)

Genes (34): SUMO1 JAG2 FGFR1 EYA1 CRISPLD2 FGFR2 FOXP2 GREM1 BCL3 GABRB3 COL21A1 YOD1 GCH1 SATB2 CHD7 RUNX2 HECTD1 FGF2 HOXB3 SMAD1 DVL2 WNT5A MID1 JARID2 DMD MSX1 EN2 WNT5B WNT3A TGFA PDGFC NOG TANC2 GAD1
Column: 12920_2018_458_MOESM4_ESM.xlsx-S4_-_regulation_relationships-Unnamed_1
Caption: network consisted of 8 miRNAs, 15 TFs, 26 genes and 163 edges (Additional file **4**)  Table S4. Regulatory relationships among miRNAs, TFs and genes in the combined network. (XLSX 13 kb)

Genes (37): WNT5B MYH9 PDGFC RYK DMD GREM1 TGFA PRSS35 GAD1 WNT3A NOG GCH1 FGF2 RHPN2 SUMO1 FOXF2 TNS1 COL21A1 FGFR2 GABRB3 JARID2 EYA1 RAD51 JAG2 YOD1 FGFR1 CHD7 AXIN2 NTN1 SATB2 WNT5A TANC2 HECTD1 DVL2 CRISPLD2 BCL2 MID1
Column: 12920_2018_458_MOESM2_ESM.xlsx-Table_S2_-_miRNA-gene-Unnamed_1
Caption: predicted by at least two of the four datasets: TargetScan, miRanda, PITA and miRTarBase [**2**]  Table S2. Regulatory relationships among miRNAs, TFs and genes. (XLSX 22 kb)

Genes (13): PAX9 HOXB3 FOXP2 PAX6 PAX3 EN2 RUNX2 TF MSX1 MAFB RARA SMAD1 BCL3
Column: 12920_2018_458_MOESM2_ESM.xlsx-Table_S2_-_miRNA-TF-Unnamed_1
Caption: predicted by at least two of the four datasets: TargetScan, miRanda, PITA and miRTarBase [**2**]  Table S2. Regulatory relationships among miRNAs, TFs and genes. (XLSX 22 kb)

Genes (25): IRF6 GLI2 HOXB4 RUNX2 PAX6 MSX2 MAFB EN2 E2F1 BCL3 PAX3 TFAP2A SMAD1 DLX3 TBX22 MSX1 HOXB3 DLX1 PAX7 TF FOXP2 SMAD2 SOX9 RARA FOXG1
Column: 12920_2018_458_MOESM2_ESM.xlsx-Table_S2_-_TF-gene-Table_S2_Regulatory_relationships_among_miRNAs_TFs_and_genes
Caption: predicted by at least two of the four datasets: TargetScan, miRanda, PITA and miRTarBase [**2**]  Table S2. Regulatory relationships among miRNAs, TFs and genes. (XLSX 22 kb)

Genes (126): WNT3 NTN1 CLPTM1 MTR ROR2 FGF2 GSTM1 PDGFC PRSS35 PRSS1 CYRIA WNT5B SERPINA6 SATB2 CPAP FGFR2 ADAMTS20 TPH2 ABCA4 RHPN2 BMP4 COL21A1 JAG2 EYA1 TULP4 CDH1 TYMS NECTIN1 RFC1 SLC6A4 NECTIN2 CHD7 BMPR1B CR1 SUMO1 TPM1 PKP1 SYNE3 FGF3 EIF2B3 GCH1 ZNF385B BHMT TANC2 GSTP1 FGFR1 PCYT1A DVL2 RECQL5 REG3A ASS1 FGF1 ADGRL2 MTRR KISS1R WNT11 WNT6 RYK PAH FOXE1 CRISPLD2 BAG4 ARHGAP29 TIMP2 GAD1 REN LACTB MTHFR DMD COL4A3 EVC2 F13A1 MTHFD1 BRIP1 COL4A2 WNT10A COL4A4 BCL2 NECTIN3 NAT2 STK32B BLM TGFA DHFR TOX3 WNT9B HECTD1 TGFB1 MROH7 PHF8 TGFB2 NAT1 SHH VAX1 MID1 MMP3 BHMT2 TEX11 FGF18 MGAM SEC16A JARID2 CYP1A1 DCAF7 WNT3A NOG WNT5A FZD6 PARVA TNS1 EVC AQP7 ADH1C CYP2E1 YOD1 EFNB1 RAD51 GREM1 PEMT ABCB1 FOXF2 KIF2A KIF7 AXIN2 TGFB3 GABRB3
Column: 12920_2018_458_MOESM2_ESM.xlsx-Table_S2_-_TF-gene-Unnamed_1
Caption: predicted by at least two of the four datasets: TargetScan, miRanda, PITA and miRTarBase [**2**]  Table S2. Regulatory relationships among miRNAs, TFs and genes. (XLSX 22 kb)

Genes (21): DLX1 DLX3 PAX6 HOXB3 BCL3 MSX2 PAX7 MAFB FOXP2 RARA MSX1 SOX9 FOXG1 IRF6 GLI2 SMAD2 SMAD1 TF E2F1 RUNX2 EN2
Column: 12920_2018_458_MOESM2_ESM.xlsx-Table_S2_-_TF-miRNA-Table_S2_Regulatory_relationships_among_miRNAs_TFs_and_genes
Caption: predicted by at least two of the four datasets: TargetScan, miRanda, PITA and miRTarBase [**2**]  Table S2. Regulatory relationships among miRNAs, TFs and genes. (XLSX 22 kb)

Genes (158): SHH PAX9 JAG2 BLM WNT5B DVL2 NAT2 EFNB1 RYK FGFR2 KISS1R DLX3 ADGRL2 EIF2B3 NECTIN3 FGF1 YOD1 TPH2 TGFB3 BCL3 MID1 CPAP GABRB3 GLI2 KIF2A VAX1 FGF18 WNT6 TP63 CLPTM1 GREM1 REN TBX10 TNS1 GSTT1 SERPINA6 PAX1 GSTP1 RUNX2 PKP1 FOXP2 TCN2 TGFA TULP4 TIMP2 F13A1 FOXG1 PRSS35 MTRR ASS1 SYNE3 TFAP2A NAT1 EN2 WNT3A CHD7 MTR ARHGAP29 MROH7 AXIN2 FOXE1 MTHFR E2F1 FGFR1 TYMS PARVA CR1 ADAMTS20 VAX2 BHMT SMAD2 WNT5A REG3A NTN1 MAFB ADH1C PAH IRF6 TGFB2 EVC2 SMAD1 COL4A4 NECTIN1 NECTIN2 STK32B PRSS1 HECTD1 PDGFC SATB2 FGF3 EYA1 KIF7 SUMO1 BCL2 TEX11 TOX3 WNT9B LACTB MMP3 TGFB1 CYP2E1 BHMT2 MTHFD1 PAX6 MSX2 PHF8 COL4A2 ABCA4 GSTM1 MGAM WNT3 DHFR DMD PCYT1A TBX22 RECQL5 COL4A3 CYP1A1 BAG4 DLX1 ROR2 FZD6 CYRIA SLC6A4 PAX3 DCAF7 SEC16A AQP7 WNT11 RARA PEMT TPM1 COL21A1 JARID2 ZNF385B HOXB3 ABCB1 BRIP1 CDH1 MSX1 HOXB4 PAX7 WNT10A TANC2 EVC NOG RHPN2 FOXF2 FGF2 MYH9 CBS BMPR1B RFC1 GCH1 RAD51 BMP4 CRISPLD2 SOX9
Column: 12920_2018_458_MOESM1_ESM.xlsx-Table_S1_-_genes_and_miRNAs-Table_S1_Human_cleft_lip_related_genes_n_162_and_miRNAs_n_16
Caption: Figure **1**  Table S1. Human CL related 162 genes and 16 miRNAs. (XLSX 11 kb)

Paper: PMC6357351
